Paper: PMC5940770 (part 31 of 49)
Gene lists read by software from the paper's tables and supplementary files (Rummagene). Names were converted to human gene symbols, whatever the organism studied; row order is not kept.

Column: 41598_2018_25357_MOESM4_ESM.xlsx-Pathway_database-Unnamed_274
Caption: we queried the induced DE genes in the MSigDB database32. Nine of the top 1**5**  Supplementary table 5
Genes (133): CRHR2 NPY POLR2L MED13 ZNF483 FGFR3 TH IL3 PKD2 EIF4G1 SEMA4D MLC1 NDUFS3 SLC27A1 MED6 ERC1 CCDC88A GPR6 TPD52 SCIN RFC5 SERPINA4 RAB11FIP5 SLC1A3 MYC SLC23A1 PRKCZ FST TXK SKAP1 VIL1 HSP90AA1 OR6C2 NF1 KPTN CNOT12 FCER1A PCP4 DUSP3 NR3C1 VCP RPS12 PREB NPW FFAR1 TIMM50 IFNGR2 THRB OR5A1 VTI1A SYN2 SCAMP3 PFN2 S1PR3 NPTX1 SHROOM2 ZNF22 SUPT4H1 EN1 PROK2 IFNB1 ERCC1 CNTNAP1 PPARD BPIFB3 RBP4 DHX15 UBE2L6 VRK1 LTB4R HSF2 PFDN5 LPL TRPV2 MC2R HDAC8 MAGT1 TBX5 HDAC5 DNALI1 ITGB1BP2 HIRA REXO4 RPS19 PAX5 DNM1L ZNRD2 MTF1 TRAF3IP2 RELA RPS27 PRKACB SLC22A7 KCNMB1 GJA4 DUSP8 SLC30A4 MGAT4A NDP CR1 FGA HCRT DDX23 PPP2R1A LRPAP1 CHRNA1 MPV17 DMPK TERF1 HASPIN SERINC1 LRP8 XRCC6 IRF2 NAP1L1 PIP4K2B CLDN14 SOS1 SOD2 STK38L LIPA ING2 CDS1 NDUFA13 GLP2R EOMES PKN2 CD72 MED14 ZMYND11 HSP90B1 S1PR1 TLN2

Column: 41598_2018_25357_MOESM4_ESM.xlsx-Pathway_database-Unnamed_275
Caption: we queried the induced DE genes in the MSigDB database32. Nine of the top 1**5**  Supplementary table 5
Genes (131): NDC1 SERPINB2 MYCN ISG20 SPN HELLS POLR3C TYK2 ERCC1 NR6A1 TLE1 ING4 NF1 FYN IFRD1 ERCC2 SCG2 REG3A GJA8 PKHD1 NPY DNMT3A BPTF SLC23A2 XRCC4 VRK2 PIP5K1C GPR65 DHX16 TNPO1 GSK3B DDX39A RGN RPS27 EN2 MGAT4B CHRNA2 SERINC2 HIVEP3 SLC1A4 NRIP1 DUSP9 DNAJA1 IGF1R SLC30A5 TCFL5 LUC7L3 EIF4G2 SERPINA5 PBX1 MED17 COL17A1 HTATIP2 PRKD1 PHF12 SLC25A1 MLN MED14 RPS3 FHL3 LIPC SLC22A8 CRIM1 PCSK9 GOLT1B PRG3 PPP2R1B OR5A2 EP300 SAA1 IL4 LYN TIMM8B RAF1 TRAF5 JAG2 NDUFS3 UBE2N PKLR TMX1 NFKB1 CRHR1 TGFB2 HSPA1B FFAR2 MXD1 DNM1L HDAC7 KRR1 SLC27A4 FGB HSF2BP MAN1A2 S1PR2 MT2A FCER1G PRKD3 LTK RSAD2 TPST2 MC3R PROX1 KCNMB2 SYN3 STAG3 NAP1L2 HCRTR1 SOS2 SEMA4D SUPT6H RPS17 OR6C3 RPA1 CCKAR STK4 XPO6 CLDN17 CD74 PRKCSH YEATS4 LTBP2 MED7 NDUFA13 SMG1 ZNF136 ZNF484 TRPV5 CEACAM6 DUSP4 PKN3 VWF

Column: 41598_2018_25357_MOESM4_ESM.xlsx-Pathway_database-Unnamed_276
Caption: we queried the induced DE genes in the MSigDB database32. Nine of the top 1**5**  Supplementary table 5
Genes (133): BRAP NDUFS4 NPY1R FFAR3 SLC27A6 DYRK1A TRAM1 HVCN1 PRLHR GAPDHS JAK2 SERINC5 GJB1 SERPINB9 NF1 MC4R JAG2 DOLPP1 CSF1R NAP1L3 S1PR3 PTCH1 IGF2R RPA2 SNRK GTPBP2 NFKB1 RPS19 M6PR HCRTR2 CECR2 TYRO3 RPAIN DDX54 SRXN1 XPO7 MAFF MIF LTBP4 SERPINA6 MAN1C1 GPR68 MMD TCIRG1 TADA2A LY75 UNC93B1 WNK1 SLC25A15 STK11 DNAJA3 DHX8 PKM TRPV6 ZNF485 HDAC8 PLK3 FKTN NFKBIA CLDN8 HSPA9 CD79A ZBTB16 ENC1 KRT1 WAS HEXIM1 PRKD3 EPGN PITPNA RUNX1 EIF4G3 MED8 DNMT3A PROK2 MYF5 MED20 NSD1 STRADA GPHRA TMF1 TRAF6 SCG5 RPS27A PPP2R2A OR6C4 RPS3A FGG OR5AC2 CORIN SLC25A1 CCKBR IL6 SYT1 IFT57 NQO1 INHBA TNP1 MED16 POLR3G PKP1 SLC31A1 PHF21A REN SLC1A5 UBA52 TIMM9 PDGFC HMGA1 FCER2 TESMIN KCNMB3 PROC TOP2A SERPINB2 NSRP1 LIPE RHOT1 SAG MAP3K20 ERCC2 CHRNA3 SLC23A1 DUSP5 GFUS HSF4 PBX3 ERCC3 ZNF143 SPI1 CRHR2 MXI1 RGS3

Column: 41598_2018_25357_MOESM4_ESM.xlsx-Pathway_database-Unnamed_277
Caption: we queried the induced DE genes in the MSigDB database32. Nine of the top 1**5**  Supplementary table 5
Genes (128): NFKB1 S1PR4 NDUFS5 DEAF1 UHMK1 HEBP1 TADA3 ELK1 MYF6 SYT2 RNH1 PROS1 FFAR1 CSF2RA ZNF490 IRF1 RAC1 CR1 GJB2 LUM OR6F1 PBX4 DYRK1B CEP57 SMAD3 PLK1 KAT6A ENG NAP1L4 GRIK2 RPF1 RPS2 LIPT1 SFN UQCRC1 MAN2B1 SPHK1 RPS4Y1 SST DUSP6 CLGN RPA3 SLC31A2 NTF4 SCG2 MAS1 ERCC4 NLRC4 TNXB TXN DHX9 MED9 FGFR1 TMED10 CRIM1 SERPINB9 HSPA1B PRPH2 NPY2R ICMT HMGA2 HDAC9 TRPC4AP STAT1 CD79B SLC1A6 NR5A1 SCIN GPR75 STRADB FGL1 OR5AK2 FLI1 SLC23A2 SERPINA7 IGF1R HSPB1 PHF5A MAFG PRKX ERCC3 CHRNA4 EPHB1 MTOR GATA2 KCNMB4 STMN1 NSUN2 PHGDH POU2F3 IGSF1 PLK4 YKT6 PPP2R3B MYBL2 MOCS2 GUCY1A1 DOP1A MOBP CRIPTO KRT15 SLC25A10 PKLR WNK2 NFKBIA CCR1 IL9 TONSL MC5R DOLPP1 DNAJB2 RGS4 LYVE1 RHOT2 SGMS1 MED21 ZER1 UPF2 BRCA2 SLC28A1 WASF3 MED17 KAT2B PTAFR TRAF7 HEXIM2 TP63 ZNF148

Column: 41598_2018_25357_MOESM4_ESM.xlsx-Pathway_database-Unnamed_278
Caption: we queried the induced DE genes in the MSigDB database32. Nine of the top 1**5**  Supplementary table 5
Genes (126): NLRP1 ERCC4 MYC ZNF281 RAC3 STAT3 FGL2 YWHAH PHF21A MGLL POU4F1 SLC28A2 TXN2 TGFA RS1 TP53BP2 GUCY1B1 GLI3 OR5AN1 PITX2 SELE MED23 CFL1 TMED2 SGMS2 UNC13B SARDH SRPK1 UQCRH EP300 HGS MYO6 DNAJB6 NUDT6 HELLS IGF2R RPL11 TAF1 TP53 SFRP1 DKC1 ULK1 ZNF492 NLGN1 OR6K2 DEK WASL SMG1 STRN3 HMGB1 PLCG1 LYZ CLINT1 CCR10 HTATIP2 IGFBP3 KAT8 PTGER1 RSF1 DOP1B ERCC5 SCRN1 SLC1A7 MAP2K6 DOP1A TRIM13 SAA1 MCF2 FFAR2 CRHR1 GRM4 NPY5R SLC24A1 SSTR1 PROZ SLC34A1 NDUFS7 TAF13 RPA4 MC2R CSF1R UPF3A SLC25A11 IGSF6 FLNA DUSP8 PRR4 PHOX2B KHDRBS1 NLRC4 PPP2R5A TPD52 MOGS CD81 NARF KRT17 SERPINB10 MED20 IRF2 BRD7 RPS5 LMTK2 KCNN1 DYRK2 ILF2 SFN NRP1 PMVK CSF2RB EPHB2 NUAK2 FGFR3 CHRNA6 ENAH EMC2 GPRC5C MAFK GATA4 WNK3 S1PR5 ZNF157 PNN HRAS PLK3 RPS27 RPS28

Column: 41598_2018_25357_MOESM4_ESM.xlsx-Pathway_database-Unnamed_279
Caption: we queried the induced DE genes in the MSigDB database32. Nine of the top 1**5**  Supplementary table 5
Genes (128): RPL3 KIF15 TRIM38 SEC22A S1PR2 RFT1 MYOD1 MED26 SMG5 DLGAP5 ERCC5 MAP3K10 PPARGC1A BABAM2 DYRK3 MYH6 CSF2RA VRK1 SH3GLB1 HRH1 PRPS1 DERL1 NUDT21 CHRNA7 ZNF174 ID1 ILF3 NLRC4 SLC34A2 ERCC6 PLAGL1 NTS DNAJC1 MC3R GZMA PXK TAF5 MAG RPS27 WNK4 SAA1 NUP62 FIGLA IRF3 PHYH EPGN SLC28A3 HIC1 UPF3B NBN VAMP1 HEXIM1 KRT18 CRHR2 TPD52L1 PTGER2 KCNN3 NLRP1 RPS3 MAGEE1 SLC20A1 TRAPPC2 SARS2 OR5AP2 MYCN SART1 SGPL1 MSMO1 IL10RA PLIN1 FFAR3 MPDU1 FGFR4 RPS6KB2 PLK4 RTN3 EP300 FLOT2 NDC1 ZNF493 NLRP2 CSF3R CD82 IKBIP DPM1 ZBP1 HTATSF1 ZNF350 CCR2 ZFYVE16 TUSC3 SERPINE1 PIR WIPF1 EPHB4 MPP1 TAOK3 INS TXNDC2 ZACN MED21 SSTR2 OR6K3 GPSM2 GCK TP63 PPP2R5B POLB SLC26A2 SERPINB12 MCHR1 CLIP1 SUGT1 STAT5A RASA1 TGFB1I1 KCNH1 NTF3 SFRP1 SRPK2 CFLAR POU4F2 GLMN NDUFS8 GSK3B SLC25A12 DOP1B DUSP9

Column: 41598_2018_25357_MOESM4_ESM.xlsx-Pathway_database-Unnamed_280
Caption: we queried the induced DE genes in the MSigDB database32. Nine of the top 1**5**  Supplementary table 5
Genes (127): KCNQ1 STK10 CD83 RPL10 ZFYVE9 HRH2 EPHA2 ID2 OR6K6 OR5AR1 RPS3A NEBL IKBKG IPO5 HMGB2 QPRT SLC20A2 PLAGL1 DNAJC7 SHH GRB10 TPPP MAP3K11 ID4 SUN2 SST OASL IRF4 BRIP1 ZNF177 KIAA1217 SLC29A1 CLN3 NLRP2 FLT1 SCO1 TMPRSS3 ERAP1 POU5F1 DZIP3 MAP2K6 RPL35 GLRA1 ERCC6 XPO1 IL10RB KRT19 TGFB2 S1PR4 KIF2C GZMB MATN1 NLRP3 PMVK NCBP1 DPM1 SH3GLB1 SLC34A3 PPEF1 RPS9 CCR3 SMG6 DMC1 CGA SFTPD FOXC1 MAP3K20 PICK1 MC4R NTF4 CRIPTO ERCC8 ING2 MED23 RBSN TXNL1 TRADD NTSR1 PLXNA1 MTM1 PPL MRPL10 CHRNB2 CSF1R TRIP6 TXNDC5 STC1 DERL2 MZF1 TAF5L DYRK1A FGFR1 POLR2K MYH7 NUFIP1 ZNF638 VRK2 MAPK1 GHRH SLC25A13 VAMP2 HEXIM2 LRR1 FOXE3 SLC26A3 CSF2RB PTGER3 SIVA1 MYEF2 MED27 PRPS2 SCG2 PPP2R5C ZNF496 SEC22B STAT5B RPS27A HIF1A LOX CSPG4 SERPINB3 MPP2 MCHR2 DPM2 RCAN3 GTF2H1 TRERF1

Column: 41598_2018_25357_MOESM4_ESM.xlsx-Pathway_database-Unnamed_281
Caption: we queried the induced DE genes in the MSigDB database32. Nine of the top 1**5**  Supplementary table 5
Genes (123): NTSR1 STK11 TMX1 RPL36 PTK2B KRT2 TESK2 OR5AS1 RRBP1 CLN5 STC2 ZNF189 SIVA1 CSPG5 EREG TRAF7 ING4 PITPNM1 IL12A MGLL CCR4 IRF7 EVL DYRK1B MTMR1 POLR2L EBI3 RAB3A SLC29A2 UBQLN4 IL12RB1 ERBB2 HRH3 SEC22C GRB2 PPEF2 SLC28A1 TSPAN6 NUP54 DFFA SLC35A1 NLRP3 SYCP1 ZSCAN25 MYH9 DNAJB6 LOXL1 MAPK14 SCIN LRRC41 SHROOM2 MATN3 CSF2RA ERCC8 MYF5 STK36 SSTR1 TRAF1 FGFR3 BRSK1 DPM2 EPHB1 PMF1 CSF3R SCGB1D1 CHRNB3 SMG7 PPP4R2 SLC25A15 SCO2 SLC27A2 HCLS1 ITLN1 POU6F2 MED6 ID3 PLXNA2 NUCLEOLIN CD84 IGF2BP3 RPS4Y1 FOXC2 PTGER4 KITLG XRN1 WNK1 MTMR3 HNF1A MAP3K12 ZW10 GLRA2 NTSR2 MRPL23 TGFBR1 OSGIN1 HGS DPM3 DOLPP1 NEFL TXNRD1 RPL10A SERINC1 MC5R OR6M1 PPP2R5D FOXF1 HCFC1 PNKP RHOB TARDBP SMAD3 KIRREL3 NME1 GHRL SERPINB6 NAA15 TRIB3 MAP2K7 FLT3 SLC22A1 KCNQ2 MED24 HIRA

Column: 41598_2018_25357_MOESM4_ESM.xlsx-Pathway_database-Unnamed_282
Caption: we queried the induced DE genes in the MSigDB database32. Nine of the top 1**5**  Supplementary table 5
Genes (124): RPP30 ZNF500 TRIM22 SECTM1 NME1 NAA16 NUDT3 DYRK2 TGFBR2 SHROOM3 KL KLF10 RPS29 POLR3C SEC23IP FOXF2 EPHB2 SNAP23 DRD2 MED26 IRF8 DPM3 KRT3 RPS5 PLP1 MRPL3 MAP3K4 TBR1 PPM1B KCNQ3 TOMM22 OR5AU1 LRSAM1 GHSR TRAF2 TREX1 SAMD4A CTLA4 SMAD3 PTGFR BSCL2 STK16 TXNRD2 SDHA WNK2 NCOA6 TAF1 DPH1 FLT4 MTMR14 MCHR1 ERF IL12B CIAO3 MAP3K13 GLRB SCGB1D2 SLC28A2 PRC1 LOXL2 IL12RB2 NAE1 FGFR4 CHRNB4 RNH1 OR6N1 FADD PPP2R5E UBE2N HRH4 DFFB SERPINB7 SLC27A4 ECE2 STK4 SMNDC1 SLC25A19 GRB7 POLA1 HNF1B PPARD ZNF202 ESPN CHEK1 MYF6 CD8B CLN6 TGFB1 HGS FFAR4 INHA STEAP2 HIPK3 FOXE1 MLN SLC22A11 POLR2B NUP98 PTK6 RRM2 CCR5 SERINC2 RABGGTA MED7 SSTR2 HIVEP3 PLXNA3 CSPG4 MAPK3 CSF2RB OSM NEXN HCLS1 MATN4 SLC29A3 UGGT1 YWHAB ERCC2 ELP1 NME2 SLC35A2 ID4 DNAJB9 ITSN1

Column: 41598_2018_25357_MOESM4_ESM.xlsx-Pathway_database-Unnamed_283
Caption: we queried the induced DE genes in the MSigDB database32. Nine of the top 1**5**  Supplementary table 5
Genes (122): CCR6 DPH3 MBL2 PTK7 SUFU FOXG1 SIGIRR GJA1 ERH DYRK3 STK17A PLXNB1 YWHAZ NANOG NXF3 KCNQ4 IRF9 DRD2 TAF1L ROBO1 CLN8 PCSK1N SARS2 NCR1 SERPINB8 SLC29A4 NARS1 OR5B12 SCRG1 ERCC3 HMGA1 SMNDC1 TBX1 SDCCAG8 SNAP29 SLC29A1 KRT31 RPP38 NME2 TGFBR1 SEMA3C SSTR3 NME3 POLB UBE2V1 NCK1 INHBA HTR1A CSF3R OR6N2 TOMM34 TYR HMGB1 EPHB4 KALRN RPS6KB2 MLNR LYN SDHB POLR3G CHEK2 FOXH1 SERINC5 CD96 OMP PPARG GRIA3 HIF1A LRP2 UGGT2 IER3 ZBTB18 DGCR8 TRIM24 POLR2C KLF11 PPM1D BTG1 CHRND EXOSC3 MED27 IL17A KLF10 EDEM1 DSN1 MTMR2 HIP1 MERTK FLVCR1 TRIM39 MEIS2 TRPV5 OPN1LW CX3CL1 PTGIR PMP22 IKZF3 TIMELESS SLC35A3 SLC22A12 MYNN MAP3K2 MAP4K1 RABGGTB SLC27A5 PRIM1 MRPL41 ZNF506 PTK2 SNCA CSPG5 SLC25A22 SEC62 HNF4A STIM1 WNK3 GLTP DNMT1 IL13RA2 NF1 FBXO17 FLT1

Column: 41598_2018_25357_MOESM4_ESM.xlsx-Pathway_database-Unnamed_284
Caption: we queried the induced DE genes in the MSigDB database32. Nine of the top 1**5**  Supplementary table 5
Genes (120): SEMA4D SCUBE1 SLC2A1 SLIT2 PPM1G NCK2 SERPINB9 OR5B17 EXOSC7 POU2F3 RAPSN HMGA2 DHX15 NF2 PNMA1 RPS3 CCR7 TBX21 SOCS2 DSN1 SERTAD1 TPR HTR1B MFN1 MTNR1A PXK OPRK1 SNCA OPN1MW SLC27A6 TIMP1 MYOD1 IL1A STK25 MEP1A SDF2 GOLGA4 DYNC1I1 SSTR4 FOLH1 GLI1 FTH1 PLXNB3 OASL IFI6 FLT3 PTPN21 OR6Q1 MAP4K2 WNK4 PTH CSPG4 SLC25A3 FBXO2 KCNA1 EREG HNF4G CLPX SLC22A13 CHL1 IVNS1ABP ZNF254 POLR2D IL15RA TLK1 KLF4 FOXL2 ROBO2 CHRNE CTLA4 DPM1 ERN2 KRT5 NDUFA13 MED30 ZFP36 SDHC TRIM28 LTK CIAO3 RPL11 STK17B SNAPIN PCSK9 SEC63 HIPK2 DZIP3 MRPL51 UGT1A4 ZNF510 PPARGC1B POLD1 TRIP10 NCF1 EEF1A1 SEC13 RPP40 PRIM2 UGDH ERAP1 IL4 GRIA4 MAP3K3 MALT1 TSPAN4 SLC35B1 NME5 MTMR3 VAPA KCNQ5 CX3CR1 TARDBP NME3 ELOC BTG3 RPS9 MET MEN1 DNMT3A INHBB

Column: 41598_2018_25357_MOESM4_ESM.xlsx-Pathway_database-Unnamed_285
Caption: we queried the induced DE genes in the MSigDB database32. Nine of the top 1**5**  Supplementary table 5
Genes (124): SDF2 SEPSECS NCOA6 FYRD1 TRIM32 ERVW-1 TLK2 PDGFC MAP3K6 CX3CL1 OPN1MW2 GRID2 PPM1M SOCS3 SEMA7A ZFP36L1 ELOB MAP4K3 FOXN1 PQBP1 HTR1D SLC22A14 SLC2A2 KLK8 SSTR5 MED4 SERPINF1 ATP23 HIVEP3 TBX22 PRKACA SOD1 DPM2 PXN EBI3 SDHD NOL3 FOLR1 TIPIN OSM EZH2 DNMT3B OR6S1 NHP2 MTMR4 RPS19 SNCAIP OR5B21 RAX NEK11 ERBB2 MR1 MEP1B HMGB1 RIPK1 MTNR1B NCKAP1L KEL LYN JAZF1 EEF2K IFITM1 POLR2E ZNF514 MAP3K14 UQCR11 RPL12 POU4F1 CSPG5 SEH1L HMOX1 MYOG FTL CNIH4 IRF2 ZNF281 MRPL52 KCNA10 KRT6A UGT2B28 VOPP1 SFN OGG1 RPS3A RRBP1 SMG1 IL1R1 TTN GLI2 TRIP13 HNRNPAB CHRNG POU3F3 WHR1 ILF2 SLC2A10 SLC25A4 ESR2 GOLGA5 SOCS2 NME5 CCR8 DHX16 NDUFA13 CD99 DYNC1LI2 HPGD SELENOS TRIM23 IL1B CXADR MRTFB SUPT5H MFN2 ROBO4 KLK5 DYNC1I1 PTH1R SLC35B2 PLXNC1 POLD4 FLT4 BTK FBXO27

Column: 41598_2018_25357_MOESM4_ESM.xlsx-Pathway_database-Unnamed_286
Caption: we queried the induced DE genes in the MSigDB database32. Nine of the top 1**5**  Supplementary table 5
Genes (120): SMPD2 FAM186B SAMD4A RIPK2 SLC22A2 UQCRC1 SLC30A3 LASP1 MTMR6 SECTM1 PTHLH KLK7 MAP3K20 MRPL55 FASTKD4 CNKSR1 HMGA1 SYK GOSR1 NOL3 JMJD1C ZNF345 TNK1 DYNLL1 SPN MAGT1 TBX4 OPN1SW DYNC1LI2 FOXO3 TM4SF4 ECE2 WLS STK3 POLR2F MED6 SQSTM1 SOCS3 GLIS1 EGFR SERPING1 SHC1 PRDM1 UPK1A DHX38 CLCA1 POU4F1 NDUFS1 MAP3K7 RPS4X PLXND1 SFTPD POU4F2 KRT16 CTLA4 ERBB4 SLC35B4 IRF4 DPM3 ESRRG CCR9 SGO1 POLE KIF1B TCF7 IL22RA1 MAP3K8 ILF3 KCNA2 TUBGCP2 OIP5 FZR1 HNRNPF MAP4K4 NOTCH2 BUB1 MLLT6 GRIK1 IL2 CXCR2 NDUFA13 NMB SLC2A11 HRK FBXO3 CHRM1 ETS1 TAAR1 SLC25A5 RBP3 PCDH1 NF2 RPS19BP1 OR5B3 HOMER1 NLGN1 MSR1 PENK HTR1E SOD1 NET1 CX3CR1 RABGAP1 ZNF517 CDC42BPA SERP1 TRIP6 TRIP11 PTBP3 IFNW1 PRKAR2B DNMT3L SHMT2 PPME1 OR6T1 FRS2 FLVCR1 MGLL TRIM27 MEPE

Column: 41598_2018_25357_MOESM4_ESM.xlsx-Pathway_database-Unnamed_287
Caption: we queried the induced DE genes in the MSigDB database32. Nine of the top 1**5**  Supplementary table 5
Genes (123): HRH1 TUSC3 MMS19 DPP3 SIRPG ERCC2 GLIS2 RORB RPS4Y1 LATS1 MRPS24 KRT2 WNK1 PPP1CA CXCR3 NDUFS3 SLC33A1 FAU EDEM1 USE1 UQCRH HOXC5 SLC22A4 TCF7L1 SEMA3E MAN1A2 SGO2 SMPD3 SLC2A12 RAE1 TNFRSF11A TNK2 MMP1 CXADR SON FUT1 TRIP12 HMOX1 CHRM2 NFYA IGF1R SOD1 NEUROD2 RIPK3 POLR2G PCDH8 HS3ST5 SLC22A3 TRPC4AP DYNLL1 MAP3K9 DPH3 PF4 POLE2 STK36 HMGB2 TXNL4A EHMT1 FOXO4 DYNLL2 SFTPD SIGIRR NOTCH1 DHX8 MST1R PSMA1 TBX5 SYT1 ETV1 RCVRN SPRR3 SERPINH1 PPARA TBX3 JMY FBXO4 ZNF354A OPA1 BYSL ETS2 NMUR1 MTMR7 PTPN6 SRGN KCNA3 SERGEF CLCA2 GATAD2A OPN3 MAP4K5 IRF7 POU4F2 NOTCH2 SLC37A4 NANOG GOSR2 CTNNA3 RPS7 HTR1F POU5F1 NOLC1 CDC42BPB GRIK2 PREB RPL13 MAP3K8 MFNG MED7 NGEF ING2 FOLH1 NPM1 SARS2 TAAR2 IL21 IL22RA2 ZNF519 KIF5A CNTRL OR5C1 OR6V1 KLK8 SLC26A4

Column: 41598_2018_25357_MOESM4_ESM.xlsx-Pathway_database-Unnamed_288
Caption: we queried the induced DE genes in the MSigDB database32. Nine of the top 1**5**  Supplementary table 5
Genes (122): SHROOM2 CXCR2 SRSF10 RPL13A DSP GOT2 MRPS7 SLC2A13 TNFRSF8 TRPV4 KCNA4 TCF7L2 SON RPL10A RANBP9 NUAK2 PYY POLE3 ZNF367 HNF1A RPS5 SLC28A2 KRT4 IGFBP3 GCM1 TNKS NOP14 MTNR1A SLC22A4 CDH1 SLC38A3 SKA1 EEF1A1 ZNF528 UBQLN4 VAPB ING4 POU6F1 FBXO44 HOXC6 IRF8 NMB DYNLL2 NEBL PRKAR1A NOTCH2 OR5D13 SPHK1 PGF GRIK3 SMPD4 SEPSECS RDH10 EID2 MAP4K1 RIPK4 MNAT1 PPARG MAPK11 MMRN1 SEMA3F MAN1C1 RRP1 CCRL2 IL24 POU6F2 TAAR5 CTNNB1 SREBF1 TGFA CLCA4 NPM1 NEUROG1 GLIS3 CXCR4 NEUROD2 CHRM3 JUNB HTR2A PCDHB10 TCF15 SIT1 HSBP1 VPS26C MGP FXYD1 NOS1 TAS1R2 OPN4 POLR2I MTTP MAPKAP1 SLC34A2 STK38 MEIS2 KRT1 OR6X1 UPK1A ETV7 PARP1 SMAD2 FOXP2 IL27RA TRIP13 KIFC3 NFYB DYRK1A TSPOAP1 CNTROB ERCC3 SLC25A1 PSMA2 WNK2 LATS2 HRH2 PPP1R17 FBXL4 DIS3 SERPINI1 VCL SIGIRR FOLR1

Column: 41598_2018_25357_MOESM4_ESM.xlsx-Pathway_database-Unnamed_289
Caption: we queried the induced DE genes in the MSigDB database32. Nine of the top 1**5**  Supplementary table 5
Genes (121): SLC35B1 IGFBP6 VCP NF1 TSC2 SLC39A2 POLE4 PPARD NOP56 JAZF1 MAN2B1 MDM2 ROCK1 EVC CLCN1 BZW1 LCK SPHK1 TNFRSF9 ZNF593 SST NOTCH4 SLC25A1 PAX8 FBXO7 KRT10 CXCR3 RPS6 CXCR5 PCDHB11 DUSP10 MIA ECE2 RRP9 HOXD13 INHBA CD101 DKC1 TRIP4 TCF19 EREG GLMN OR5D14 EXO1 EIF1 MTIF2 USP39 POLR2J SKA2 NFYC TAAR6 WNK3 STK38L RPL14 TOLLIP RNF19A TFG FXYD3 HRH3 TAS1R3 NMBR SLC29A1 RDH12 CX3CR1 MTNR1B NUDT2 NPFF MNX1 SEMG1 SLC22A6 OR6Y1 SRSF12 COG1 FRS2 GCSH KLK8 HSP90B1 MPL PPARGC1A DYRK1A GRHPR EEF2K GRIK4 UCP3 MMUT TGFB1 POU6F2 NFAM1 SOAT1 SMAD3 SFTPD LAMA1 IL2RA JUND DTNBP1 SLC25A10 MAPK12 QRFP SERPINI2 RTN4 PRPF6 PSMA3 CDH13 HNF1B PICK1 KCNA5 SLC2A2 NUAK2 SLC25A11 MEN1 FRZB NEUROG1 MAP4K2 HTR2B WWOX PPP2CA OPN5 CHRM4 SKAP1 ZNF529 FBXO6

Column: 41598_2018_25357_MOESM4_ESM.xlsx-Pathway_database-Unnamed_290
Caption: we queried the induced DE genes in the MSigDB database32. Nine of the top 1**5**  Supplementary table 5
Genes (121): HELZ2 TGFB2 RDH5 MRE11 IL2RB ECE2 DMAP1 SLC2A3 HTR1B HNF4A MIF TP53RK MAP2K6 NPHP3 UQCRB POLG EXOSC2 KAT2A SSR1 SLC29A2 LDB3 IGFBP7 SEMG2 MRTFB SET RTN4RL1 TCF25 SLA2 KCNA6 OPRD1 VAMP3 XDH RPL15 NFE2 FGA DUSP10 SIGIRR EGFR EIF1AX NMS EDEM1 TAS2R1 DEPP1 GEMIN8 HTR2C RPGRIP1L CLCN5 LAMB1 SLC39A1 SPN FBXW11 CDH24 DUSP12 KNG1 PIDD1 NFAT5 ERG MTIF3 MKRN1 HSPA1B MUSK GRM4 CXADR IRAG1 SLC3A1 GRIN2A NFATC1 PPARD FUT1 JMJD1C WNK4 RSF1 SLC22A7 SOD1 SSTR3 RPS7 PSMA4 ROCK2 PPARG SLC25A15 TAAR8 COG2 STK4 PPP2CB TTN INTS1 QRFPR CXCR4 HPRT1 OR7A10 FSHR SLC25A12 PDIA4 NUP62 SOAT2 ZNF76 NOP58 KRT13 ZNF530 TGFA OR5D16 VWF PTF1A TRRAP MAP4K3 NUDT2 CD14 MAPK13 SSTR1 PCDHB13 NHP2 TNFSF12 GLP2R CHRM5 MVD POLR2K FZD10 NR0B1 CXCR6 EVPL SST

Column: 41598_2018_25357_MOESM4_ESM.xlsx-Pathway_database-Unnamed_291
Caption: we queried the induced DE genes in the MSigDB database32. Nine of the top 1**5**  Supplementary table 5
Genes (120): ETS1 NPLOC4 SNRK SSTR3 FST CATSPERZ OPRK1 NPM1 HTR4 UQCRC1 RTN4RL2 MAP3K20 MYB SSTR2 FZD2 NMU MTRF1 TNFSF13 POLR2L TAC1 STRADA RDH8 HNRNPAB EHMT1 SLC25A13 DUSP11 SSR2 CXCR5 ZNF540 HSPA9 SLC22A8 RAMP1 PRKCQ EIF1B VCL GSK3B EDF1 MVK EXOSC3 MMP10 SMAD3 HTR1D COG3 NFATC2 FGB TGFB1 SPRED1 PIK3R1 SLC2A4 PCDHB14 CD151 PPP2R1A JMY KCNAB1 OPA1 MRPL12 IL3 LAMC1 EXT1 CHRNA1 PPARGC1B PDIA5 MLST8 TAS2R14 TCF3 TYR TSG101 RIDA KMT2A ST8SIA2 CLCNKA SOD1 MAP4K4 INTS10 TIMELESS SLC25A10 DMC1 SNU13 SLC3A2 SERPINA1 NLGN1 TRIB1 RARB KRT12 POLG2 CYB561 MAPK14 SLC39A7 IL2RG SLC2A1 OR7A17 IL10 NRP2 SFN P3H4 PSMA5 NCR2 GJA1 RPS8 RTCA EDEM1 CDHR2 MAP3K10 FBXW7 KAT5 NUP62 ROR1 SAC3D1 GRIN2B HNF4G GOLT1B STAT1 SKP1 FXYD1 YIPF4 NFATC1 KRT14 OR5D18 PPP1R17 CXCR2

Column: 41598_2018_25357_MOESM4_ESM.xlsx-Pathway_database-Unnamed_292
Caption: we queried the induced DE genes in the MSigDB database32. Nine of the top 1**5**  Supplementary table 5
Genes (121): SMG1 ZNF543 SPHK1 UBP1 IL11 STAP1 HOXC10 MAPK8 PAWR PSMA6 FGG PPP2R2A SLC40A1 MAP3K11 FZD3 DUSP16 SERPINA7 IL4 CXCR3 NMUR1 CD160 PRNP RUNX1 ROR2 TAC3 MMP11 VIL1 STK17A TCF4 TYRP1 EDF1 YIPF6 GPHRA ZDHHC13 RPL17 STC1 EID2 LAMP3 MLLT1 POLH FZD9 CLCNKB EED SLC5A7 DMPK PQBP1 RUVBL1 NSMAF NPPB LDLR NMUR2 ETS2 CCDC184 HSBP1 MVK GJA8 PCDHB16 PITPNM3 HSPB1 OPA1 EXT2 TAS2R16 NFATC2 NFATC3 INTS12 ST8SIA3 SH3BP5 TIPIN EXOSC7 SLC25A14 HTR5A PHB1 OR5F1 FBXW8 EIF2A GRIN2C GUCA1B CYBB STAT1 RAPGEF4 KCNAB3 TRIB2 MSTN CXCR6 PPP2R5D RB1 OPRL1 POU1F1 HTR1E NFE2 CHRNA2 UQCRH SKP2 NPM1 NCOA1 OR7A5 IL31RA KAT6A DUSP2 NKX2-1 SPRED2 CEACAM4 RGR NFAM1 MAP4K5 LIG4 SASS6 FXYD3 HNRNPAB SLC3A1 STRADB SLC23A1 SLC2A5 SLC2A2 JUNB COG4 SOCS5 TNFSF13B KRT15 TGFB2 MRC1

Column: 41598_2018_25357_MOESM4_ESM.xlsx-Pathway_database-Unnamed_293
Caption: we queried the induced DE genes in the MSigDB database32. Nine of the top 1**5**  Supplementary table 5
Genes (118): COG5 UBQLN4 LIMA1 DUSP22 NCOA2 CYSLTR1 CLDN1 TGFB3 RGCC MAPK12 SLC4A2 OR7C1 KAT6B NOS1 RAPGEFL1 MRC2 MMP13 CEACAM5 IL6 SMC1A GJB1 EED TNFSF15 UTF1 ZDHHC17 SPTLC1 PPP2R3A HTATIP2 NT5E LPA NPM2 PSMA7 FZD5 KRT16 HPRT1 NMBR SFN HSF4 RPS6KA1 NMUR2 SIPA1 RUVBL2 HTR6 TCFL5 SLC2A6 PLXNB1 NPR1 MAP3K12 PPT1 PRDM1 STK17B CD163 FCGR1A NKX2-5 RBAK CYB561 MLLT6 YKT6 POU2AF1 STC2 PCDHB2 VWF TAS2R43 PHF12 FGL1 GRK1 STAT1 HNRNPF GRIK2 POLI TMEM8B TAB1 STARD3 SMG5 CHRNA3 EXTL2 EFHC1 IL1A NOL8 GUCA2B IL3RA MAPK9 EXTL1 KCNB2 SLC23A2 MTF1 SLC25A15 FZD10 PSPN PAX3 LDOC1 RGS16 STK17A DUSP2 NACA GAA RPS9 TACR1 CXCR4 EIF2AK1 HTR1F ZNF544 ST8SIA4 SLC2A3 INTS2 SOD1 EIF1 PAWR OPRM1 ETV7 SCEL OR5H2 NFE2 JUND USO1 SLC43A1 DNASE2 S100B

Column: 41598_2018_25357_MOESM4_ESM.xlsx-Pathway_database-Unnamed_294
Caption: we queried the induced DE genes in the MSigDB database32. Nine of the top 1**5**  Supplementary table 5
Genes (119): PAX7 NMUR1 SLC2A7 TFAM ERG28 EIF1AX VAMP4 ZNF546 SP2 HSP90AA1 MAP3K13 SFRP1 KAT7 NFE2L1 EFHC1 KRT17 EIF2AK3 IL1B NSD1 SMC3 NPB TGFBR1 SREBF1 KCNC1 MAPK15 LGI1 DUSP3 NOS2 SLC25A22 SNCB POU2F2 EYA1 CHRNA4 PLXNC1 OR7C2 GRK4 CD164 EVC SLC4A1 SLC2A4 KAT2A FGL2 GULP1 IL7 MTOR PCDHB3 TAS2R5 RASD1 OR5H6 MMS19 OXER1 LLGL1 POLQ LPAR3 NTS GRM4 STT3A RHO EZH2 MMP2 TOP3A NOP58 DNMT1 HTR7 SAP18 RPSA FZD6 DAG1 CEACAM6 HTR2B FZD2 CXCR5 PAX3 NPTN GJB2 VGLL1 NLRP5 INTS3 WAS COG6 MXD4 CLDN10 UPF2 PSMA8 MAPKAPK3 NCOA3 EFTUD2 CYBB TAF1 ZFYVE1 PPP2R3B HRK ZNF675 SPN TACR2 TNFSF4 IL4R SYK PROP1 RPS6KA2 PTF1A GATA4 STK36 NANP ID1 PREB DUSP21 NFKB2 STEAP2 STK3 SMG6 HOXC5 SLC4A3 STK17B PHF21A SLC25A1 RBBP8 S1PR3 TSSK2

Column: 41598_2018_25357_MOESM4_ESM.xlsx-Pathway_database-Unnamed_295
Caption: we queried the induced DE genes in the MSigDB database32. Nine of the top 1**5**  Supplementary table 5
Genes (116): GRK5 MAP3K2 MMP20 NMUR2 KAT6A EVI5 STRADA IL5RA TP53 WASF3 GSK3B PRPS1 SPC24 HSP90AA1 CHRNA6 MAPK3 TSSK3 KAT8 UPK1A ZW10 NCF2 IAPP HSP90AB1 GJD3 OXT ID2 DUSP4 KCNC3 STK3 SLC5A6 CYSLTR1 CLDN11 NFX1 DNMT3A LPL PCBP4 FZD3 COG7 INTS4 FANCA SPR SALL1 SLC2A8 PTK2 MBIP TAF1L VAPB TACR1 NOTCH2 TGFBR2 RBM14 SOCS1 NOS3 VHL RIMS1 RPL18 PCDHB4 POU2F3 NFE2L2 IL2 NOC4L NCOA6 EFTUD2 PNOC PAX7 EYA2 MYBBP1A SPACA3 TOB1 PSMB1 SLC4A11 FIGLA TACR3 SLC2A5 LMNB1 ING4 RGR HBA2 HTR4 STK4 OR7D2 DCBLD2 CD19 ZNF547 NUAK2 SLC25A27 SREBF2 GABBR1 KRT19 EGFR NPBWR1 NDST1 PTPA SAP30 SFRP4 OR5I1 CEACAM7 MNAT1 RPS6KA3 HOXC6 EIF1B LIF STT3B POLR1C GATA6 SLC25A10 FCGR2B CXCR6 SMG7 TGFB2 INTS14 TFAP2B PRKAR1A EIF2AK4 OAS2 PIN4

Column: 41598_2018_25357_MOESM4_ESM.xlsx-Pathway_database-Unnamed_296
Caption: we queried the induced DE genes in the MSigDB database32. Nine of the top 1**5**  Supplementary table 5
Genes (116): FANCC SLC4A2 URI1 IHH DUSP9 NPBWR1 STK4 POU4F1 NFYA PSPN DAG1 NUBP1 NPBWR2 TOB2 NCOR1 TP53 ID3 MAP3K3 KCNIP3 PSMB10 SULT1A2 TNNT2 HTR6 INTS5 PCBP4 MNT OAS3 DCLK1 EGFR SLC2A8 SLC6A1 SNAP23 CLDN12 HSPB1 LTB4R INHA PITRM1 IL6R MMP3 SLC2A9 TAX1BP1 LMO1 NRAS RGS1 NUDT2 GRK6 SCAF11 KAT6B NCF4 TP53BP2 SCG2 TBXA2R NPC1 KCNC4 POLR2D TSSK4 TFPI TAOK2 KRT2 TFAP2C SOCS3 OR7D4 EIF2A CHRNA7 GABBR2 HBB RIT2 USF2 HSP90AB1 POMC DUSP5 ST3GAL6 FZD5 EVPL PRPF6 FCGR3A MBL2 OR5J2 WASL NFE2L3 PCDHB5 MYC TLR1 EIF5A GLE1 YAF2 PTPRC EIF2B1 DNMT3B STRADB SLC25A3 EYA3 RPL18A SLC25A11 VDAC1 SFRP5 CYB561 NOD2 PPP2R5C HOXD13 FMR1 RBPJ COG8 GTF2H1 ZNF548 CD1B NDUFA13 CEACAM8 MAPK4 IFNL1 OXTR RPS6KA5 GCM2 PCSK9 SPI1 SPC25

Column: 41598_2018_25357_MOESM4_ESM.xlsx-Pathway_database-Unnamed_297
Caption: we queried the induced DE genes in the MSigDB database32. Nine of the top 1**5**  Supplementary table 5
Genes (117): IL6ST NUMA1 EXT1 P2RY1 INTS6 EIF2AK1 NFIB VDAC2 TLR3 TPD52L1 OLR1 RLBP1 SLC6A2 DCBLD2 PTF1A TFAP4 TP53I11 OR5K1 TSSK6 HBQ1 CELSR1 CHRNB1 EIF5A SLC4A3 RGS11 GDA FAM174C TOP1 PTEN FLNB EIF2B2 SDAD1 PCSK9 FOXE3 ELF4 CXCL8 TAOK3 CD1C CYBB TBX3 DCT SLC25A4 POLR2E GNA14 YWHAZ DUSP6 TGFB2 KCND3 CLDN14 KRT31 GABRA1 LUM SLC30A1 GRM1 PPP5C SLC25A12 SHROOM1 NECAB3 EYA4 NPFF SPINK5 MYCN LRP1 NOL3 PSMB2 NPBWR2 ZNF551 MMP7 INHBA PPARGC1B POU4F2 TGFB1 HTR7 DOLPP1 FANCG MAPK6 KAT7 PITX2 FZD6 SSNA1 TRH MAP3K6 SCMH1 SNAP29 COPA OR7G1 MCM7 SLC30A3 IL2RB SGCA NCK1 SUMO1 NPC2 KDM5A NCOR2 TAX1BP1 PDCD1 HTATIP2 RPL19 MNX1 RPS6KB2 VAPB HPRT1 CNOT9 WIPF1 STX16 NUP62 REST SOS1 HCFC1 ID4 TPM3 RAC1 DUT PCDHB6 ST6GALNAC4 NFYB

Column: 41598_2018_25357_MOESM4_ESM.xlsx-Pathway_database-Unnamed_298
Caption: we queried the induced DE genes in the MSigDB database32. Nine of the top 1**5**  Supplementary table 5
Genes (119): TPR RAC2 CHRNB2 TPX2 POLR2I NEU1 STX18 RPS6KC1 KAT8 MYF5 SLC30A4 ZNF552 GABBR1 NFIC RGS12 NFE2L1 PCDHB9 SCML1 PTN SLC6A7 MDK DDR1 HUS1 PSMB3 GDF10 PDCD2 MAL SLC25A6 LRP5 MMP8 SLC30A2 GABRA2 INSL3 IL7R IP6K2 KCNE1 NFYC TLR4 NEDD4 YY1 TLR1 SPINK5 EIF2AK3 CYSLTR1 SETX LRPPRC RIDA OR7G2 RARB ELF4 ST6GALNAC6 INTS7 SNAPIN NPFFR1 NPR2 PDCD1 SLC4A4 VDAC3 HTR1A KRT32 OPA1 EIF2B3 TFCP2 SEH1L CFAP298 TEK FARS2 DUSP8 PMF1 TTN NUSAP1 PPY HCN2 SGCB TSC1 GRM2 STAG1 NPHP3 TBX3 OS9 EZH1 TBX5 MAP3K8 DUX1 TOR1A ZFYVE9 FOS KDM5B ORAI1 TRHR ROM1 DCLK1 SHROOM2 CLDN15 CELSR3 RIPPLY1 HTATSF1 OR5K2 TGFB2 TAB1 MAPK8 CD1D IER3 ELL2 FOXF1 POU6F2 NOL4 ST6GAL1 HCLS1 SLC25A13 PPP6C P2RY10 DPH3 COPB1 EXT2 IL3 VWF GNAI1 MRPL12

Column: 41598_2018_25357_MOESM4_ESM.xlsx-Pathway_database-Unnamed_299
Caption: we queried the induced DE genes in the MSigDB database32. Nine of the top 1**5**  Supplementary table 5
Genes (118): SLC6A9 NOL6 SMG1 TAOK2 WTAP SHROOM3 HSBP1 INSL5 NFKBIA MEFV TBX5 RB1 DCT TWF1 ZBTB32 DDR2 ELL2 TSHR RAF1 GABRA3 CHRNB3 DUSP9 SLC5A1 EIF2B4 SCML2 RNF14 HTR2B P2RX1 MAP3K9 ZNF555 RPL21 NPPA TSHB DYRK1A TESK1 CLDN16 TOR1B P2RY11 MAPK1 PTPRZ1 FOXO1 NLRP12 PSMB4 SNCAIP NPFFR2 NEU2 SPINT1 TRAF1 MSC SLC9A6 NKRF SLC25A15 NFIL3 HCN4 LRPAP1 FOXF2 PML COPB2 PPARA KCNIP3 CRIPTO MYF6 HIF1A STX5 GNAS KHDRBS1 IFI6 SLC30A3 OTOF CEPT1 SGCD DAB2 PCSK1 GRM3 JMY OR5L1 OR7G3 NPY EXTL1 TFCP2L1 EIF2AK4 INTS8 KRT34 PRL PAX7 POLR2J WAS PDCD2 STAG2 PDCD5 RP1 TLR6 MMP9 KCNE2 IL9R F2R IL4 RGS14 ST8SIA1 ZW10 CILK1 SYK RYK LRRFIP1 CD200 FBL OPA1 GABBR2 MAPKAPK2 TLR3 TRIAP1 THBD PRDX4 ELP2 ID1 GDF11 SLC30A5 DPM1

Column: 41598_2018_25357_MOESM4_ESM.xlsx-Pathway_database-Unnamed_300
Caption: we queried the induced DE genes in the MSigDB database32. Nine of the top 1**5**  Supplementary table 5
Genes (117): TLR7 ANOS1 PDCD5 INTS9 ST8SIA3 MAP3K7CL COPE PRKAA1 TTK PCSK1N SGCE NOD1 GDNF TLR4 SMCP FOXO3 CHRNB4 PNMA1 TESK2 INSR HIPK2 SLC30A5 EIF2B1 SLC29A2 KLF10 ZEB1 STX7 CD22 LST1 XPA FABP1 HTT GABRA4 ELP3 MAP4K1 NPS FEN1 TXK MBP SLC7A2 DYRK1B TSHR SEMA3B HSF4 ITPR2 POLR2L ID2 TGFB1 RNF4 SLC31A1 PDCD6 SLC5A2 MGLL KCNF1 RGS16 OR5L2 RBAK MSMB OPTN CFTR TMPRSS6 RANBP9 SMG5 SLC25A19 MARK1 SHROOM4 TARBP2 CLDN17 KDM5A PCBP4 GOLGA3 TFDP1 HFE OR8A1 SQSTM1 MYO6 LSP1 PSMB5 P2RY1 NOL8 SGK1 PCSK2 DAG1 PTS TSPAN31 TAPBP GRM4 KRT5 EYA2 TRPV1 IFITM1 P2RY12 NFIX FOXH1 DDR1 TAOK1 NFKBIB XPO7 DDX19B GABRA1 NEU3 NPPB NKX2-5 CRIPTO ZNF556 TRAF2 PRLH ELP2 PPARD IFI16 RP2 SPINT2 MSL3 EIF2B5 IL6 DPM2 DYRK1A

Column: 41598_2018_25357_MOESM4_ESM.xlsx-Pathway_database-Unnamed_301
Caption: we queried the induced DE genes in the MSigDB database32. Nine of the top 1**5**  Supplementary table 5
Genes (115): UTS2 TTN CHL1 NFKBIE SLC31A2 TGFA TYK2 FABP5 FOXO4 NFKB1 RBBP8 MAP4K2 ID3 DCBLD2 MUC2 NOLC1 SLC5A3 TNFAIP6 OR5M1 NRP1 CHRND MTERF1 POLR3C PPARG KLF11 NEU4 IRF1 SGCG AGO1 SRGN ITPR3 FEV PDCD6 TGFB1 SLC25A22 TSC1 SMG6 NLRC3 CRIPTO RORB HIP1 PNO1 PCSK5 DEGS1 ELP3 MYOD1 PRKAA2 ICOSLG MAP3K20 GRM5 EIF2B2 SLU7 DDR2 PCSK9 SPP2 IFI6 RBPJ TARBP2 TFDP1 LYAR RACGAP1 ST8SIA5 P2RY13 MIA3 IL7 GFRA3 ZNF557 PACSIN2 TLR8 GABRA5 NPR1 RGS19 KCNG2 SUN2 MEOX2 P2RY12 SLC9A6 MARK2 MIEF1 SLC30A7 DYRK1B PDCD7 HIVEP3 IFNW1 HSP90AA1 SGK2 RPE65 PCYT1A TRAF3 KRT6A PSMB6 ELP4 KDM5B KCNH1 GABRA2 PROK2 DPM3 TTK SEMA4F FTH1 DYRK2 SIRT2 GOSR1 CD226 F2 NPSR1 LY86 ZFPM2 TFEC TGFB2 COPG1 CLDN18 TLR6 OR8B12 INTS6

Column: 41598_2018_25357_MOESM4_ESM.xlsx-Pathway_database-Unnamed_302
Caption: we queried the induced DE genes in the MSigDB database32. Nine of the top 1**5**  Supplementary table 5
Genes (116): UTS2B SLC5A5 PDCD5 GABRA3 SLC25A3 SLC30A8 RAPGEFL1 DERL1 PDE10A COPG2 KCNIP2 TIA1 TUBE1 GRM6 IRF2 ELP4 NPEPPS P2RY14 NPR2 KCNH1 MUC5AC ZFX SLC34A1 TGFB2 KRT6B DDX19B IFNAR1 FTL GHR RGS2 FYB1 NFYA PSMB7 HMGA1 TULP4 SYN3 SMAD2 STUB1 NPC1L1 PDE1B IFI16 TLR9 MZF1 SRSF10 RBM14 SOD1 RDX F2R EIF2B3 RPL6 MPZ HSP90AB1 POLA1 FABP7 NFKB2 LYST MARK4 HNRNPA1 ZBTB16 LYN TGFA PCSK6 DYRK2 TRAF4 CHRNE EIF2S3 ZNF558 TLR7 IGF1R UHMK1 GPAA1 STARD3 ITSN1 MICA DR1 ID4 PAFAH1B1 ITGAX PRPF6 OR5M10 NPW SGK3 MAP4K3 DYRK3 TNFRSF1A PRKACB SLC30A9 NOM1 MTF1 SERPINF1 PPARGC1A CXCL8 POLR3G OR8B3 SMG7 DCLK1 C2CD2 NRP2 SLCO1B1 UMOD RPGR TGFBR1 FHIT TK2 GABRA6 CHRM1 CLDN19 TGIF1 PDE4A CD24 KLF12 PDCD7 SHH NLRP3 KHDRBS1 EMD

Column: 41598_2018_25357_MOESM4_ESM.xlsx-Pathway_database-Unnamed_303
Caption: we queried the induced DE genes in the MSigDB database32. Nine of the top 1**5**  Supplementary table 5
Genes (117): PDE7B NFX1 UTS2R SLC5A6 MAST1 TGFBR2 SMG8 PSMC5 COPS5 TUBG1 TIA1 STS MTHFR KLF10 MICB RBM45 RPS6KA4 OR8B4 PSMB8 HNRNPA2B1 EMD DZIP1 NR4A1 CCAR2 KRT83 SLC4A1 POLR3H EIF2B4 RELA TRAF5 IGFBP3 IFNAR2 GABRA4 DEGS1 SLIT1 KALRN GABRB1 MAP4K4 ZNF408 CD247 SRSF12 ZNF559 MAD2L1 SLC31A1 MXD4 PDE4B POLG2 PAK1 GPBP1 HSPB1 P2RY2 SLC34A2 FIGNL1 SIK1 IFNK NTRK1 RBPJ TLR8 FAM194C PRKAG1 IRF3 OR5M11 TAOK3 MYO18A SOD2 FARP2 CHRM2 DRAP1 PDE1B MYOC SLC25A4 RGS20 UTP20 TUBA1A TBX1 PPARGC1B SFRP1 TXNRD2 KCNH2 HMOX1 PDIA2 GRM7 PDCD6 FABP1 TM4SF4 THRA NPTN ITPR1 NQO1 DDR1 EIF3A GHRHR RRH EMG1 SMAD4 NFYB CHRNG MAGED1 DYRK3 SYNRG FYN NPY SLCO2A1 ULK1 PDE11A NME2 IFNA2 NOP10 TP53 DERL2 TGFB1 NAA15 ZMIZ2 CLDN2 KLF13 ILF3 FXR1

Column: 41598_2018_25357_MOESM4_ESM.xlsx-Pathway_database-Unnamed_304
Caption: we queried the induced DE genes in the MSigDB database32. Nine of the top 1**5**  Supplementary table 5
Genes (114): NOP14 SMG9 HOMER3 CLDN20 SLIT3 CHUK ING1 IRF7 RPS6KA5 KLK8 NAA16 FZR1 MTNR1B PDE1A DSP MAF UBB FABP5 TM4SF5 RGS3 GHRL PDE4D UGT1A6 SSR1 PRKCB SIK2 KLF11 OR8B8 PAM MYO18A GABRB2 TCAIM TUBA4A PDIA2 POLR3K TIAL1 XCL1 PDCD7 SPG7 NPY1R NPAS2 EMG1 IFNB1 ZNF560 POLH COPZ1 OPCML NRAS RGMA STUB1 GAB2 TPST1 GPN3 MINK1 SLC5A7 SLC25A5 PEA15 NOD2 MAP4K5 TLR9 DERL1 KISS1 RCAN1 SLC32A1 KCNH3 SLC34A3 TIE1 PDGFA SNTB2 NR0B1 EIF3B TCF12 CHRM3 PTH NFYA FBN1 KRT85 THY1 P2RY4 NHERF1 NPY RS1 ZNF136 MYBBP1A DDR2 DERL3 DZIP3 CD28 DZIP1L HTATIP2 GRM8 MAST2 REST TP53 FLNA SYT1 ZXDA EML1 UQCRB SMARCA2 OR5M3 IGFBP6 TRAF6 VEGFA KLF4 IGF2BP2 ITPR2 TESC HNF1A SFRP5 GABRA5 PSMB9 EIF2B5 MAP3K11
